Paper: PMC5758757
Gene lists read by software from the paper's tables and supplementary files (Rummagene). Names were converted to human gene symbols, whatever the organism studied; row order is not kept.

Column: 41598_2017_18524_MOESM4_ESM.xlsx-Table_S3_a-Unnamed_1; 41598_2017_18524_MOESM4_ESM.xlsx-Table_S3_a-Unnamed_2
Caption: such drugs from SIDER drug side-effect database24,25, and compiled their 73 targets (Supplementary Table **S3(a)**  Supplementary table S3
Genes (71): ABL1 ABL2 ADRA1A ADRA1B ADRA1D ADRA2A ADRA2C ADRB1 ADRB2 ANXA1 BCL2 BCR CACNA1A CACNA1B CACNA1C CACNA1D CACNA1F CACNA1G CACNA1I CACNA1S CACNB1 CACNB2 CACNB3 CACNB4 DNMT1 EPHA2 FGF1 FGFR1 FGFR2 FGFR3 FGFR4 FLT1 FLT3 FLT4 FSHR FYN GJA1 HIF1A HSD11B1 ITK KCNH2 KCNJ11 KDR KIT LCK LYN MAP2 MAP4 MAPT NDUFC2 NOS2 NPPB NR0B1 NR1I2 NR3C1 PDGFRA PDGFRB RET SCN5A SELE SH2B3 SLC6A4 SLC7A11 SRC STAT5B TEK TOP2A TUBB1 VCAM1 VEGFA YES1

Column: 41598_2017_18524_MOESM4_ESM.xlsx-Table_S3_d-Unnamed_3
Caption: such drugs from SIDER drug side-effect database24,25, and compiled their 73 targets (Supplementary Table **S3(a)**  Supplementary table S3
Genes (6): ADORA2A ERBB2 GUCY1A2 HRH2 ITGB3 PPARA

Column: 41598_2017_18524_MOESM6_ESM.xlsx-Table_S5_b-Important_genes_based_on_cell_line_experiments_and_Hridaya_which_may_be_potential_drug_targets_of_DCM
Caption: we obtained 28 triplets of transcriptomic data for cell-line drug pair combinations, Supplementary Table **S5(a)**  Supplementary table S5
Genes (33): ACTC1 ASAH1 CASQ2 CCND2 CDCA7L CNNM4 CUL4A DENND5A DPM3 EHD3 FBXL7 GAMT GATD3 KCNJ2 KLHL24 LAMB2 LDB3 LTBP2 MYOZ2 NTN4 NUDT6 PAM PCCB PDK3 PDLIM1 PERP PHKA1 SGCG SIRT5 TMEM47 TOB1 WDPCP WFS1

Column: 41598_2017_18524_MOESM3_ESM.xlsx-Table_S2_b-Known_DCM-associated_human_genes_gold-standard_set
Caption: genes, those that are functionally linked to DCM (214 gold-standard gene set; Supplementary Table **S2(b)**  Supplementary table S2
Genes (207): ABCC6 ABCC9 ACAD8 ACAD9 ACADS ACTA1 ACTC1 ACTN2 ACVRL1 ADAMTSL2 ADCY5 AGL AHCY AIP AKT2 ALG1 ALMS1 AMIGO3 APOA1 ARSB ATP5F1A B3GAT3 BAG3 BBS2 BOLA3 BRAF CASR CAV1 CAV3 CCN2 CCR6 CDKN1C CISD2 CLIC2 COL1A1 COL1A2 CP CPT1A CPT2 CRYAB CSRP3 D2HGDH DCAF8 DES DMD DNAJC19 DNASE1L3 DOLK DPM3 DSG2 DSP DTNA EFEMP2 ELAC2 ENG ENPP1 EPG5 ERBB3 EVC EVC2 EYA4 FBLN5 FBN1 FGD1 FGF23 FHL1 FIG4 FKRP FKTN FLNA FPGT-TNNI3K FRAS1 FREM2 FUCA1 FXN GAA GALNS GATAD1 GBA1 GBE1 GDF2 GJA1 GJA5 GLA GLB1 GLI3 GNA11 GNAS GNPTAB GPC3 GRIP1 GSN GTPBP3 GUSB GYS1 HADH HADHA HADHB HBB HEXB HFE HJV HLA-DRB1 HPS1 IDH2 IDS IDUA IFIH1 IKBKG IP6K1 IRF5 JPH2 JUP KCNJ5 KIF1B KRAS LAMA4 LAMP2 LBR LDB3 LMNA MAP2K1 MAP2K2 MED12 MGME1 MMUT MYBPC3 MYD88 MYH6 MYH7 MYLK2 MYOT NAGA NAGLU NEU1 NEXN NPPA NSD1 NSDHL OFD1 PCCA PCCB PGM1 PHYH PLN PLOD1 PMM2 PNPLA2 POLG POMT1 PRDM16 PRKAG2 PRKAR1A PSEN1 PSEN2 PSMB8 PTEN RAB3GAP2 RAF1 RASA1 RBBP8 RBCK1 RET RMND1 RPS19 SCN4A SCN5A SDHA SDHB SELENON SGCA SGCB SGCD SGCG SLC16A14 SLC17A5 SLC19A2 SLC22A5 SLC25A20 SLC29A3 SLC2A10 SMAD4 SNAP29 SPEG SYNE2 TCAP TF TMEM70 TMPO TNNC1 TNNI3 TNNT2 TPI1 TPM1 TRIM37 TRNT1 TSC1 TSC2 TSFM TTN TTR UBR1 VCL VHL WFS1 WRN XK

Column: 41598_2017_18524_MOESM3_ESM.xlsx-Table_S2_c-Mouse_knockout_genes_whose_knockout_leads_to_DCM_related_phenotypes_in_mouse
Caption: genes, those that are functionally linked to DCM (214 gold-standard gene set; Supplementary Table **S2(b)**  Supplementary table S2
Genes (34): ABLIM1 ACSL5 ADH5 AP4E1 BZW2 CIDEC DNASE1L2 FAM161A GIMAP6 GNAS GRM6 GSTO2 HACE1 IDE INO80 LMNA MYBPC3 NDUFS3 NOS1AP PABPC4 PDE12 PINK1 PRDM4 RAB19 RETREG3 RIC1 RPA1 SIK1 SLC25A4 SMURF2 STAG3 TEAD1 TMEM255B USP12

Column: 41598_2017_18524_MOESM3_ESM.xlsx-Table_S3_d-Unnamed_1
Caption: genes, those that are functionally linked to DCM (214 gold-standard gene set; Supplementary Table **S2(b)**  Supplementary table S2
Genes (954): AACS ABCC6 ABCC9 ABCD1 ABHD8 ABL1 ABLIM3 ACAA2 ACACB ACADS ACE2 ACOT11 ACOT7 ACP2 ACSL1 ACSS2 ACTC1 ACTN1 ACTN2 ACVR1 ACVRL1 ADAM23 ADAMTS1 ADAMTS15 ADAMTS2 ADAMTS5 ADAMTSL4 ADAMTSL5 ADARB1 ADCK1 ADCY5 ADGRB3 ADGRD1 ADORA2A ADPRH ADPRHL1 ADRM1 ADSL ADSS1 AFAP1L1 AFF1 AGFG1 AGL AGPAT2 AGT AHCY AIFM1 AIMP2 AIP AK1 AK3 ALDH1L1 ALDH9A1 ALDOC ALG1 ALG3 AMER1 AMIGO3 AMPD2 ANKRD13B ANKRD27 ANKRD28 ANO5 AP1S2 AP3S2 AP5Z1 APCDD1 APOA1 APOBEC2 ARAF ARHGAP31 ARHGAP35 ARHGAP4 ARHGAP44 ARHGAP6 ARHGEF10L ARHGEF17 ARHGEF6 ARHGEF9 ARID1A ARL10 ARL6IP5 ARPC1B ARPIN-AP3S2 ARRDC1 ARRDC2 ARSB AS3MT ASAH1 ASB11 ASB14 ASB2 ASPSCR1 ASS1 ATF4 ATIC ATOSB ATP11B ATP11C ATP13A2 ATP1A2 ATP1A3 ATP1B1 ATP2A2 ATP5F1A ATP5F1D ATP5MF-PTCD1 ATP6V0C ATRIP AVEN AXIN2 B3GALNT1 B3GALT2 B3GLCT B4GALT3 BAG2 BAG3 BAIAP2 BBS2 BCAP31 BCKDK BCL11A BCL2L1 BCL9L BDH1 BLTP3A BLVRA BMP7 BRWD3 BSG BTBD6 C19orf12 C2CD2L CABLES2 CACNA1C CACNB2 CACYBP CADPS CALU CAPN1 CAPZB CASKIN2 CASQ1 CASQ2 CASTOR1 CASZ1 CAV3 CAVIN1 CAVIN3 CBX4 CC2D1A CCDC149 CCDC50 CCDC6 CCDC85A CCN2 CCN5 CCND2 CCND3 CCNG1 CD109 CD151 CD276 CD2AP CD63 CD81 CD99L2 CDCA7L CDK16 CDK9 CDR2L CFL2 CHD4 CHPF CHPT1 CHST3 CIB2 CKB CKM CKMT2 CLGN CLIC5 CLIP1 CLTB CMAS CMSS1 CMYA5 CNNM4 COG1 COL4A1 COL4A6 COLGALT1 COLQ COQ10A COQ9 CORO2B CPT1B CPTP CRAT CRYAB CRYL1 CSDC2 CSRNP1 CSRP2 CSRP3 CTIF CTSA CTSD CTSH CUEDC1 CUL4A CXADR CYB5R3 CYC1 CYFIP2 CYGB D2HGDH DAG1 DCAF5 DCTN1 DDX1 DEK DENND5A DEPTOR DES DGCR6 DHCR24 DHX30 DIPK1A DIPK1C DKK3 DLAT DMD DMPK DNAJA4 DNAJC9 DNASE2 DOCK5 DOK7 DOP1B DPF3 DPM3 DPP7 DPY19L1 DPY19L3 DSC2 DSE DSG2 DSP DTNA DUSP26 DUSP3 DVL1 DYSF E2F5 ECE1 ECHDC2 ECSIT EDC4 EEF1A2 EEF2K EEF2KMT EFEMP2 EFNB1 EHD3 EHD4 EIF4G1 ELK1 EMILIN2 EML1 EMP2 ENTPD6 EPG5 EPHX1 ERBB2 ETV6 EVA1C EVC2 EVI5L EYA4 FADS3 FAM13B FAM168B FBXL18 FBXL5 FBXL7 FBXO31 FBXO40 FBXO7 FBXW5 FEM1B FERMT2 FEZ1 FGD1 FGF12 FGF13 FHIP1A FIGN FITM2 FKBP9 FLNA FLNC FLOT2 FLT1 FMNL2 FOXJ2 FOXP4 FPGT-TNNI3K FREM1 FSD2 FUCA2 FUNDC1 G6PD GAA GAB3 GALC GALK1 GALNS GALNT16 GAMT GAS2L1 GATA4 GATD3 GDE1 GFER GIT1 GJA1 GLA GLB1 GLRB GLRX5 GMEB1 GMPPB GMPR GNA11 GNAI3 GNMT GNPTAB GOLPH3 GORASP1 GOT2 GPD1L GPR137B GPSM1 GPT GPX3 GRB14 GRK2 GRN GSDME GSE1 GSR GTF2IRD1 GTF3A GUCD1 GUCY1A1 GUCY1A2 GUCY1B1 GULP1 GYG1 H2BC11 HACL2 HADH HADHB HAND1 HAND2 HAUS1 HCCS HCFC1 HDDC3 HECA HECW2 HHATL HIGD2A HINT1 HIP1R HIPK3 HJV HLA-DRB1 HMBS HMMR HMOX2 HOGA1 HOOK1 HPS1 HRH2 HSD17B4 HSF1 HSPA12A HSPB3 HSPE1 HTRA3 HYAL1 ICMT IDE IDH2 IDH3B IDH3G IDS IFI35 IGSF3 IKBKB IL11RA ILRUN INF2 INKA2 INPP5A INPP5J INPP5K INPPL1 INVS IP6K1 IPO13 IQSEC1 IRF6 ITFG1 ITGA11 ITGA7 ITGB1BP1 ITGB1BP2 ITGB3 ITGB5 ITM2B ITPK1 ITPKA ITPKB IVD JADE1 JADE3 JAK1 JMJD6 JPH1 JPH2 JUP KANK2 KARS1 KAT2B KAZALD1 KCMF1 KCNH2 KCNJ2 KCNJ5 KCNK3 KCNN2 KEAP1 KIAA0232 KIF1B KIF1C KLF15 KLHDC3 KLHL13 KLHL24 KLHL32 KLHL41 KLHL42 KPNA1 LAMB2 LAMP2 LARP1B LARP6 LDB3 LDHA LDHD LETM1 LGR4 LIMCH1 LIN7A LMF1 LMNA LMOD2 LMOD3 LNX1 LOXL4 LPCAT3 LRIG1 LRP12 LRP4 LRRC2 LRRC39 LRRC73 LRRC8A LRRFIP1 LTB4R LTB4R2 LTBP2 LYRM1 LZTS2 MACROH2A1 MAN1A1 MAN2A2 MAOB MAP1B MAP2K2 MAP3K8 MAP7D1 MAPKAPK2 MASP1 MCFD2 MCMBP MDM2 MED12 MED15 MEIS1 MEIS2 MELTF MERTK MET METTL21A MFGE8 MFSD6 MICAL1 MICOS10 MICOS10-NBL1 MID2 MIEF1 MIF4GD MITF MLLT1 MLST8 MLYCD MMP11 MMP15 MMUT MPI MPP1 MPP3 MPST MRAS MRPL12 MRPL48 MRPS16 MSL3 MTFR1L MTMR10 MTMR11 MTMR14 MTSS2 MYADM MYBPC3 MYC MYD88 MYH6 MYH7 MYL2 MYL3 MYO18A MYO1C MYO9A MYO9B MYOM1 MYOM2 MYOM3 MYOZ2 NADK NAGA NAGLU NANP NBEAL2 NCAM1 NCKAP1 NDRG4 NDST1 NDUFA2 NDUFB10 NDUFS2 NDUFS3 NDUFV1 NEB NEBL NEU1 NEXN NFKBIZ NFS1 NFYB NGF NID1 NINJ1 NIPAL2 NKAPD1 NKX2-5 NNT NOC4L NOCT NOP9 NOTCH1 NPM3 NR0B2 NSDHL NT5C1A NTN4 NUAK1 NUDT4 NUDT4B NUDT6 NUMBL NXPE3 OBSCN OGA OGFOD2 OPLAH OPTN OSBPL11 OSR1 P2RX4 P3H1 P4HA2 P4HB PACS2 PACSIN3 PALMD PAM PANX1 PARD3 PARK7 PARP1 PARVA PATL1 PCBP4 PCCB PCGF5 PDE1C PDE7A PDGFRB PDK3 PDLIM1 PDLIM7 PDZD2 PDZD7 PEBP1 PERP PEX26 PGAP6 PGM1 PGM2 PGP PGR PHF13 PHKA1 PHKA2 PHTF2 PHYH PIK3C2A PIK3CB PIN4 PIP5K1B PIP5K1C PITPNC1 PKDCC PKN3 PKNOX2 PKP2 PLCL1 PLD1 PLEKHG3 PLEKHM1 PLEKHM2 PLEKHO1 PLK3 PLOD1 PLPP1 PLPP3 PLPP7 PLXNA4 PNPLA2 PNPLA6 POLD2 POLR2H POMGNT1 POMP PON2 PORCN PPARA PPARGC1A PPEF1 PPL PPP1CA PPP1R14C PPP1R3A PPP1R3D PPP3CA PPP3CC PQBP1 PRCC PRDM16 PRDX6 PRKAG2 PROX1 PRXL2A PSEN2 PSMB8 PSMD7 PSME1 PSME4 PTCD1 PTEN PTP4A3 PTPN11 PTPN14 PXDC1 QSOX1 RAB20 RAB4B RAB6B RAB9B RABGAP1L RABL6 RACK1 RAF1 RAI1 RALGPS2 RAMP1 RANGRF RASD2 RBMX2 RCBTB1 RDH10 RDX REEP3 RERE RGP1 RGS12 RGS6 RHBDF1 RHOBTB1 RHOG RIC1 RIN3 RIPK2 RMDN1 RNF10 RNF123 RNF130 RNF144B RNF168 ROGDI ROM1 RPGR RPL13 RPS19 RPS20 RSU1 RTKN RUBCN RUNDC1 RWDD2B RYR2 S1PR1 SAT1 SBF1 SBNO2 SCAF4 SCAPER SCARB2 SCN1B SCN2B SCN4B SCN5A SDHA SDHD SELENON SEMA3F SF3B4 SGCA SGCB SGCG SGMS1 SH3BP2 SH3GL1 SH3GLB1 SH3RF3 SHKBP1 SIDT2 SIRT5 SKIC2 SLC12A4 SLC16A14 SLC16A3 SLC1A3 SLC22A5 SLC25A12 SLC25A13 SLC25A20 SLC25A24 SLC25A4 SLC25A46 SLC29A2 SLC2A1 SLC35C1 SLC35E4 SLC35F6 SLC37A4 SLC38A2 SLC39A13 SLC41A1 SLC4A3 SLC4A4 SLC66A1 SLC7A6 SLC9A6 SLC9A7 SLCO3A1 SLCO5A1 SMDT1 SMPD1 SMYD1 SNAP29 SNTA1 SNX7 SOD2 SOX13 SPEG SPEN SPR SQOR SREBF2 SRF SRL SRPX SSH2 ST3GAL1 ST3GAL4 ST7 ST8SIA5 STAT5A STAT6 STK35 STUB1 STXBP6 SUN2 SURF1 SUV39H1 SYNE2 SYNPO2L SYPL2 SZRD1 TACC2 TACC3 TAF10 TAGLN TALDO1 TBC1D1 TBC1D13 TBC1D16 TBL3 TBX20 TBX5 TCAP TCIRG1 TCN2 TEAD4 TECR TENT5B TESK1 TEX2 TGFBR2 THRB TIMP3 TINAGL1 TLE2 TLE5 TLN1 TM7SF2 TMC6 TMEM117 TMEM120A TMEM120B TMEM126A TMEM165 TMEM182 TMEM201 TMEM214 TMEM38B TMEM39B TMEM47 TMEM63B TNFRSF1A TNIP2 TNNC1 TNNI3 TNNI3K TNNT2 TNS1 TOB1 TOB2 TOR4A TP53I11 TPI1 TPM1 TPM2 TPP1 TPST2 TRAM2 TRAPPC12 TRIM25 TRIM47 TRIM54 TRIM62 TRIM8 TSC2 TSC22D1 TSC22D3 TSPAN12 TSPAN13 TSPAN14 TSPAN9 TSPO TST TTC38 TTC7A TTL TTN TUB TUBA8 TUBG1 TXNL4A TYK2 UBAP2 UBE2O UBIAD1 UBR3 ULK3 UNC119 UNC45B USP2 USP38 VAT1 VHL VLDLR VPS13D VSTM2L VWC2 VWF WBP2 WDPCP WDR1 WFS1 WHR1 WNK1 WNK2 WNK3 WSB2 XK XKR8 XYLT2 ZBTB16 ZCCHC24 ZDHHC12 ZDHHC7 ZFHX3 ZFX ZMIZ1 ZNF503 ZNF592 ZSWIM6

Column: 41598_2017_18524_MOESM3_ESM.xlsx-Table_S3_d-Unnamed_2
Caption: genes, those that are functionally linked to DCM (214 gold-standard gene set; Supplementary Table **S2(b)**  Supplementary table S2
Genes (958): AACS ABCC6 ABCC9 ABCD1 ABHD8 ABL1 ABLIM3 ACAA2 ACACB ACADS ACE2 ACOT11 ACOT7 ACP2 ACSL1 ACSS2 ACTC1 ACTN1 ACTN2 ACVR1 ACVRL1 ADAM23 ADAMTS1 ADAMTS15 ADAMTS2 ADAMTS5 ADAMTSL4 ADAMTSL5 ADARB1 ADCK1 ADCY5 ADGRB3 ADGRD1 ADORA2A ADPRH ADPRHL1 ADRM1 ADSL ADSS1 AFAP1L1 AFF1 AGFG1 AGL AGPAT2 AGT AHCY AIFM1 AIMP2 AIP AK1 AK3 ALDH1L1 ALDH9A1 ALDOC ALG1 ALG3 AMER1 AMIGO3 AMPD2 ANKRD13B ANKRD27 ANKRD28 ANO5 AP1S2 AP3S2 AP5Z1 APCDD1 APOA1 APOBEC2 ARAF ARHGAP31 ARHGAP35 ARHGAP4 ARHGAP44 ARHGAP6 ARHGEF10L ARHGEF17 ARHGEF6 ARHGEF9 ARID1A ARL10 ARL6IP5 ARPC1B ARPIN-AP3S2 ARRDC1 ARRDC2 ARSB AS3MT ASAH1 ASB11 ASB14 ASB2 ASPSCR1 ASS1 ATF4 ATIC ATOSB ATP11B ATP11C ATP13A2 ATP1A2 ATP1A3 ATP1B1 ATP2A2 ATP5F1A ATP5F1D ATP5MF-PTCD1 ATP6V0C ATRIP AVEN AXIN2 B3GALNT1 B3GALT2 B3GLCT B4GALT3 BAG2 BAG3 BAIAP2 BBS2 BCAP31 BCKDK BCL11A BCL2L1 BCL9L BDH1 BLTP3A BLVRA BMP7 BRWD3 BSG BTBD6 C19orf12 C2CD2L CABLES2 CACNA1C CACNB2 CACYBP CADPS CALU CAPN1 CAPZB CASKIN2 CASQ1 CASQ2 CASTOR1 CASZ1 CAV3 CAVIN1 CAVIN3 CBX4 CC2D1A CCDC149 CCDC50 CCDC6 CCDC85A CCN2 CCN5 CCND2 CCND3 CCNG1 CD109 CD151 CD276 CD2AP CD63 CD81 CD99L2 CDCA7L CDK16 CDK9 CDR2L CFL2 CHD4 CHPF CHPT1 CHST3 CIB2 CKB CKM CKMT2 CLGN CLIC5 CLIP1 CLTB CMAS CMSS1 CMYA5 CNNM4 COG1 COL4A1 COL4A6 COLGALT1 COLQ COQ10A COQ9 CORO2B CPT1B CPTP CRAT CRYAB CRYL1 CSDC2 CSRNP1 CSRP2 CSRP3 CTIF CTSA CTSD CTSH CUEDC1 CUL4A CXADR CYB5R3 CYC1 CYFIP2 CYGB D2HGDH DAG1 DCAF5 DCTN1 DDX1 DEK DENND5A DEPTOR DES DGCR6 DHCR24 DHX30 DIPK1A DIPK1C DKK3 DLAT DMD DMPK DNAJA4 DNAJC9 DNASE2 DOCK5 DOK7 DOP1B DPF3 DPM3 DPP7 DPY19L1 DPY19L3 DSC2 DSE DSG2 DSP DTNA DUSP26 DUSP3 DVL1 DYSF E2F5 ECE1 ECHDC2 ECSIT EDC4 EEF1A2 EEF2K EEF2KMT EFEMP2 EFNB1 EHD3 EHD4 EIF4G1 ELK1 EMILIN2 EML1 EMP2 ENTPD6 EPG5 EPHX1 ERBB2 ETV6 EVA1C EVC2 EVI5L EYA4 FADS3 FAM13B FAM168B FBXL18 FBXL5 FBXL7 FBXO31 FBXO40 FBXO7 FBXW5 FEM1B FERMT2 FEZ1 FGD1 FGF12 FGF13 FHIP1A FIGN FITM2 FKBP9 FLNA FLNC FLOT2 FLT1 FMNL2 FOXJ2 FOXP4 FPGT-TNNI3K FREM1 FSD2 FUCA2 FUNDC1 G6PD GAA GAB3 GALC GALK1 GALNS GALNT16 GAMT GAS2L1 GATA4 GATD3 GDE1 GFER GIT1 GJA1 GLA GLB1 GLRB GLRX5 GMEB1 GMPPB GMPR GNA11 GNAI3 GNMT GNPTAB GOLPH3 GORASP1 GOT2 GPD1L GPR137B GPSM1 GPT GPX3 GRB14 GRK2 GRN GSDME GSE1 GSR GTF2IRD1 GTF3A GUCD1 GUCY1A1 GUCY1A2 GUCY1B1 GULP1 GYG1 H2BC11 HACL2 HADH HADHB HAND1 HAND2 HAUS1 HCCS HCFC1 HDDC3 HECA HECW2 HHATL HIGD2A HINT1 HIP1R HIPK3 HJV HLA-DRB1 HMBS HMMR HMOX2 HOGA1 HOOK1 HPS1 HRH2 HSD17B4 HSF1 HSPA12A HSPB3 HSPE1 HTRA3 HYAL1 ICMT IDE IDH2 IDH3B IDH3G IDS IFI35 IGSF3 IKBKB IL11RA ILRUN INF2 INKA2 INPP5A INPP5J INPP5K INPPL1 INVS IP6K1 IPO13 IQSEC1 IRF6 ITFG1 ITGA11 ITGA7 ITGB1BP1 ITGB1BP2 ITGB3 ITGB5 ITM2B ITPK1 ITPKA ITPKB IVD JADE1 JADE3 JAK1 JMJD6 JPH1 JPH2 JUP KANK2 KARS1 KAT2B KAZALD1 KCMF1 KCNH2 KCNJ2 KCNJ5 KCNK3 KCNN2 KEAP1 KIAA0232 KIF1B KIF1C KLF15 KLHDC3 KLHL13 KLHL24 KLHL32 KLHL41 KLHL42 KPNA1 LAMB2 LAMP2 LARP1B LARP6 LDB3 LDHA LDHD LETM1 LGR4 LIMCH1 LIN7A LMF1 LMNA LMOD2 LMOD3 LNX1 LOC102724023 LOXL4 LPCAT3 LRIG1 LRP12 LRP4 LRRC2 LRRC39 LRRC73 LRRC8A LRRFIP1 LTB4R LTB4R2 LTBP2 LYRM1 LZTS2 MACROH2A1 MAN1A1 MAN2A2 MAOB MAP1B MAP2K2 MAP3K20 MAP3K8 MAP7D1 MAPKAPK2 MARCHF2 MASP1 MCFD2 MCMBP MDM2 MED12 MED15 MEIS1 MEIS2 MELTF MERTK MET METTL21A MFGE8 MFSD6 MICAL1 MICOS10 MID2 MIEF1 MIF4GD MITF MLLT1 MLST8 MLYCD MMP11 MMP15 MMUT MPI MPP1 MPP3 MPST MRAS MRPL12 MRPL48 MRPS16 MSL3 MTFR1L MTMR10 MTMR11 MTMR14 MTSS2 MYADM MYBPC3 MYC MYD88 MYH6 MYH7 MYL2 MYL3 MYO18A MYO1C MYO9A MYO9B MYOM1 MYOM2 MYOM3 MYOZ2 NADK NAGA NAGLU NANP NBEAL2 NCAM1 NCKAP1 NDRG4 NDST1 NDUFA2 NDUFB10 NDUFS2 NDUFS3 NDUFV1 NEB NEBL NEU1 NEXN NFKBIZ NFS1 NFYB NGF NID1 NINJ1 NIPAL2 NKAPD1 NKX2-5 NNT NOC4L NOCT NOP9 NOTCH1 NPM3 NR0B2 NSDHL NT5C1A NTN4 NUAK1 NUDT4 NUDT4B NUDT6 NUMBL NXPE3 OBSCN OGA OGFOD2 OPLAH OPTN OSBPL11 OSR1 P2RX4 P3H1 P4HA2 P4HB PACS2 PACSIN3 PALMD PALS2 PAM PANX1 PARD3 PARK7 PARP1 PARVA PATL1 PCBP4 PCCB PCGF5 PDE1C PDE7A PDGFRB PDK3 PDLIM1 PDLIM7 PDZD2 PDZD7 PEBP1 PERP PEX26 PGAP6 PGM1 PGM2 PGP PGR PHF13 PHKA1 PHKA2 PHTF2 PHYH PIK3C2A PIK3CB PIN4 PIP5K1B PIP5K1C PITPNC1 PKDCC PKN3 PKNOX2 PKP2 PLCL1 PLD1 PLEKHG3 PLEKHM1 PLEKHM2 PLEKHO1 PLK3 PLOD1 PLPP1 PLPP3 PLPP7 PLXNA4 PNPLA2 PNPLA6 POLD2 POLR2H POMGNT1 POMP PON2 PORCN PPARA PPARGC1A PPEF1 PPL PPP1CA PPP1R14C PPP1R3A PPP1R3D PPP3CA PPP3CC PQBP1 PRCC PRDM16 PRDX6 PRKAG2 PROX1 PRXL2A PSEN2 PSMB8 PSMD7 PSME1 PSME4 PTCD1 PTEN PTP4A3 PTPN11 PTPN14 PXDC1 QSOX1 RAB20 RAB4B RAB6B RAB9B RABGAP1L RABL6 RACK1 RAF1 RAI1 RALGPS2 RAMP1 RANGRF RASD2 RBMX2 RCBTB1 RDH10 RDX REEP3 RERE REXO5 RGP1 RGS12 RGS6 RHBDF1 RHOBTB1 RHOG RIC1 RIN3 RIPK2 RMDN1 RNF10 RNF123 RNF130 RNF144B RNF168 ROGDI ROM1 RPGR RPL13 RPS19 RPS20 RSU1 RTKN RUBCN RUNDC1 RWDD2B RYR2 S1PR1 SAT1 SBF1 SBNO2 SCAF4 SCAPER SCARB2 SCN1B SCN2B SCN4B SCN5A SDHA SDHD SELENON SEMA3F SF3B4 SGCA SGCB SGCG SGMS1 SH3BP2 SH3GL1 SH3GLB1 SH3RF3 SHKBP1 SIDT2 SIRT5 SKIC2 SLC12A4 SLC16A14 SLC16A3 SLC1A3 SLC22A5 SLC25A12 SLC25A13 SLC25A20 SLC25A24 SLC25A4 SLC25A46 SLC29A2 SLC2A1 SLC35C1 SLC35E4 SLC35F6 SLC37A4 SLC38A2 SLC39A13 SLC41A1 SLC4A3 SLC4A4 SLC66A1 SLC7A6 SLC9A6 SLC9A7 SLCO3A1 SLCO5A1 SMDT1 SMPD1 SMYD1 SNAP29 SNTA1 SNX7 SOX13 SPEG SPEN SPR SQOR SREBF2 SRF SRL SRPX SSH2 ST3GAL1 ST3GAL4 ST7 ST8SIA5 STAT5A STAT6 STK35 STUB1 STXBP6 SUN2 SURF1 SUV39H1 SYNE2 SYNPO2L SYPL2 SZRD1 TACC2 TACC3 TAF10 TAFAZZIN TAGLN TALDO1 TBC1D1 TBC1D13 TBC1D16 TBL3 TBX20 TBX5 TCAP TCIRG1 TCN2 TEAD4 TECR TENT5B TESK1 TEX2 TGFBR2 THRB TIMP3 TINAGL1 TLE2 TLE5 TLN1 TM7SF2 TMC6 TMEM117 TMEM120A TMEM120B TMEM126A TMEM165 TMEM182 TMEM201 TMEM214 TMEM38B TMEM39B TMEM47 TMEM63B TNFRSF1A TNIP2 TNNC1 TNNI3 TNNI3K TNNT2 TNS1 TOB1 TOB2 TOR4A TP53I11 TPI1 TPM1 TPM2 TPP1 TPST2 TRAM2 TRAPPC12 TRIM25 TRIM47 TRIM54 TRIM62 TRIM8 TSC2 TSC22D1 TSC22D3 TSPAN12 TSPAN13 TSPAN14 TSPAN9 TSPO TST TTC38 TTC7A TTL TTN TUB TUBA8 TUBG1 TXNL4A TYK2 UBAP2 UBE2O UBIAD1 UBR3 ULK3 UNC119 UNC45B USP2 USP38 VAT1 VHL VLDLR VPS13D VSTM2L VWC2 VWF WBP2 WDPCP WDR1 WFS1 WHR1 WNK1 WNK2 WNK3 WSB2 XK XKR8 XYLT2 ZBTB16 ZCCHC24 ZDHHC12 ZDHHC7 ZFHX3 ZFX ZMIZ1 ZNF503 ZNF592 ZSWIM6
